Paper: PMC12848131
Gene lists read by software from the paper's tables and supplementary files (Rummagene). Names were converted to human gene symbols, whatever the organism studied; row order is not kept.

Column: mmc1.pdf-65-Source_genes_for_signal_sequence; mmc2.pdf-82-Source_genes_for_signal_sequence
Genes (6): CD33, IL2, IL34, NGF, OSM, SPARC
